Paper: PMC3798361
Gene lists read by software from the paper's tables and supplementary files (Rummagene). Names were converted to human gene symbols, whatever the organism studied; row order is not kept.

Column: abd-88-05-0807.nxml--Positive_markers
Genes (7): CD34 CD68 TNFRSF8 PTPRC S100A9 CD163 CD4
